Source: Rummagene, which extracts columns of genes from supplementary tables. Genes are given as human symbols even where the study used another organism, and not in the table's order.

Genes (11): JAK2 TUBA4A PRKDC TMOD3 RBBP4 SMAD2 EIF4B CDK1 RCN1 SMU1 UBR5
Column: jcav09p3743.nxml--Gene_symbol
Caption: Based on betweenness centrality and degree in signal-net analysis, we then found **1**  Core genes selected by network analysisPRKDCCDK1TUBA4ATMOD3EIF4BJAK2RBBP4UBR5SMAD2SMU1RCN1

Paper: PMC6216001
